Paper: PMC6823246
Source: Rummagene, which extracts columns of genes from supplementary tables. Genes are given as human symbols even where the study used another organism, and not in the table's order.

Column: Table_11.xlsx-Sheet1-Unnamed_2
Caption: by hub-lncRNAs in goat oocyte high correlation modules, including XLOC_1684819, XLOC_2068075, and XLOC_601889 ( **Table S11**)  Target genes for each module of hub-lncRNAs  Click here for additional data file
Genes (204): ABCA10, ACVR1, ADGRB3, AGMO, AGRP, AKIP1, ALKBH8, ANAPC4, ANKRA2, ANKRD31, ART3, ARV1, ATP8A1, BBS2, BET1, BPNT1, BTG4, CCNB2, CCSER1, CDK7, CDO1, CENPW, CEP120, CEP57L1, CEP83, CFAP221, CKS1B, CLDN12, CLHC1, CMAS, COCH, COMMD2, COQ10B, CPOX, CRHBP, CTH, DGAT2L6, DNAJB4, DPH5, DPY19L1, DSCC1, DTNB, DTWD1, DYNC2LI1, EBPL, EFCAB7, ELMOD1, ELOVL4, ENPP2, EPSTI1, ERN1, ERO1A, ESD, ETFA, ETFRF1, FAM13C, FBXL4, FHAD1, FRRS1L, GABRA4, GAS2, GGH, GNAI1, GNG10, GNPDA2, GNPNAT1, GOLT1B, GPHN, GPR22, GPR37, GPX8, HECW1, HPRT1, IFNGR1, IFT57, IMMP1L, ISOC1, ITGA8, KDM1B, KERA, KIAA0040, KIN, LACTB2, LRR1, LRRC34, MAB21L1, MAGOH, MALRD1, MCC, MEGF10, METTL9, MID2, MLF1, MTBP, MTF2, NAA30, NAMPT, NDUFV3, NID2, NIM1K, NME7, NMNAT1, NNT, NOAZFP, NSL1, NSMCE2, NSMCE4A, NUMB, NUP35, NUP37, OOEP, ORC6, ORMDL1, PCOLCE2, PDCD2L, PECR, PHOSPHO2, PID1, PIWIL1, PLGRKT, POLE2, POLG2, PRG4, PRIMPOL, PRKCH, PRTFDC1, PSMA5, PSPH, PTTG1, PXMP2, RAP2C, RARS2, REXO2, RNF34, RNPC3, RP2, RRAGD, RTN4IP1, RUNDC1, S100Z, SCLT1, SEC23A, SERINC3, SETD9, SGCE, SIRAL1, SKA1, SLC19A2, SLC25A31, SLC27A6, SLC35A1, SLC39A12, SLC5A1, SLC71A2, SMIM14, SNAPIN, SPDYA, SRP19, SUMO2, SWI5, SYCP3, SYT10, TATDN1, TBPL2, TCF7, TCP11L2, TCTN2, THOC7, TIPIN, TM6SF1, TMEFF2, TMEM116, TMEM138, TMEM45A, TMEM60, TPMT, TRAF3IP2, TRAPPC2, TRDMT1, TRIM13, TRIM55, TRIM59, TRPC5OS, TSPAN3, TUBE1, TXNDC9, TYW2, UBFD1, VAPA, VRK1, VWA2, WDSUB1, XKRX, XRCC4, YIPF6, ZAR1L, ZCWPW2, ZFAND1, ZIM2, ZNF423, ZNF529, ZNF706, ZNRF2, ZUP1

Column: Table_11.xlsx-Sheet1-Unnamed_6
Genes (120): ACCS, ADAMDEC1, ADGRB3, AKIP1, ALKBH8, ANKRD31, APOA4, APOH, ATP1B4, BRINP3, BTG4, CCDC34, CCSER1, CDK7, CDO1, CDX4, CENPW, CEP120, CEP57L1, CFAP210, CKS1B, CLDN25, COQ10B, CTH, DAPL1, DPH5, DTWD1, DYNC2LI1, EBPL, EFCAB7, ELOVL4, EMCN, EPSTI1, ERN1, ERO1A, ETFA, ETFRF1, FGD6, FRRS1L, GABRA4, GNAI1, GOLT1B, GPHN, GPR22, GPR37, GPX8, HADH, HPRT1, HSCB, IMMP1L, IRX3, ISOC1, JAKMIP2, KRTAP11-1, LRRC34, MAB21L1, MAGOH, MCC, MED17, MEGF10, METTL9, MID2, MS4A5, MYL10, NAA30, NME7, NPVF, NSMCE2, NSMCE4A, NSRP1, NUMB, NUP35, OPHN1, ORC6, PECR, PLAC8L1, PLGRKT, POLE2, PPM1F, PRIMA1, PRIMPOL, PRTFDC1, PSPH, PTTG1, PVALB, RARS2, RETNLB, REXO2, RNF34, RNPC3, RP2, RUNDC1, S100Z, SEMA3E, SETD9, SIRAL1, SKA1, SLC4A9, SMCO2, SPDYA, STMND1, SULT6B1, SVIP, TAF13, TANGO2, TBC1D19, TM6SF1, TMEM116, TMEM60, TNNC2, TPK1, TPMT, TSC22D3, TYR, VAPA, WFDC9, XRCC4, ZAR1L, ZCWPW2, ZNF706

Column: Table_11.xlsx-Sheet1-Unnamed_18
Genes (187): ABI1, ADAMTSL3, AMD1, ANKRD50, AP5M1, ARHGEF6, ASCL1, ATF1, ATP13A5, ATP23, AWAT2, BCLAF1, BEND6, BMP10, BPIFA3, BTG2, BZW1, C1D, CAPNS2, CBLN1, CCDC112, CCDC63, CCNE1, CCNJ, CD8B, CDK20, CEP55, CHRDL1, COL1A2, CRABP1, CTCF, CTNNBL1, CX3CL1, DAO, DDX39A, DDX5, DEFB112, DIMT1, DPPA4, DSC3, E2F3, E2F7, EBP, EPYC, ERI1, ERICH2, FAM177A1, FAR1, FBXL13, FBXO33, FBXO48, FOXG1, GABPA, GABRA1, GART, GEMIN6, GJA9, GPNMB, GPR155, H3-3B, HFM1, HHATL, HHEX, HJV, HMGCS2, HNRNPA2B1, HNRNPDL, HOXA3, HOXA4, HOXA5, HS3ST5, ID2, IL12RB1, IL33, ISL2, KCTD12, KLHL15, KLHL23, KLHL34, KRT222, LENG1, LEUTX, LMO4, LRRC58, MAN2B1, MED31, MFAP3, MLLT11, MORN1, MPV17L, MROH5, MRPL16, MSL2, MYC, NDNF, NECTIN3, NFKBIZ, NOX5, NSD1, NTS, NUDT16L1, NUFIP2, NUP42, ORMDL2, OTUD6A, PABPN1, PBDC1, PCDH8, PGBD2, PHOX2B, PITX2, PLEKHH2, PLG, PLS3, PLVAP, PNRC1, PRDM14, PRPF38A, PRRT1, PRSS16, PTF1A, PTGFR, PTPN2, RAB1A, RAP1B, RBM3, RGS9BP, RIPPLY2, RNF11, RNF138, RNF19A, RPRD1A, RWDD4, RYR3, SAR1A, SAT1, SCGN, SCN7A, SH2D4B, SIAH1, SIM1, SKP1, SLC16A6, SLC17A6, SLC1A5, SLC25A25, SLC25A33, SLC26A3, SLC2A3, SMNDC1, SNRNP35, SPATA18, SPC25, SRSF3, SS18L2, SSR1, STAG3, STIL, TGFA, TGM3, THBD, TK1, TM4SF1, TMEM37, TMEM68, TOB2, TOX4, TPBG, TREM2, TRIM31, TUBA4A, TULP3, UBAP1, UPRT, UTP15, UXT, VEGFA, WDFY4, YTHDF3, ZBTB11, ZBTB25, ZBTB35, ZNF134, ZNF397, ZNF41, ZNF501, ZNF711

Column: Table_11.xlsx-Sheet1-Unnamed_22
Genes (189): AMT, APOOL, ARL10, ATP5MC1, ATP5MC2, ATP5PD, ATP5PO, ATP6V1D, BCAP31, BYSL, CAMSAP2, CCDC124, CCDC86, CCNC, CCT4, CD59, CHCHD4, CHCHD5, CIAO2A, CKMT1A, COG4, CSNK1A1, DCTPP1, DDX1, DDX56, DMAC1, EIF2S1, EIF3A, ESRRB, ETFB, FKBP3, FXN, GCNA, GEMIN4, GET3, GFM1, GNL3L, GPD1L, GPX2, GUF1, HDAC1, HK2, HNRNPL, HSPE1, IFI35, IPO5, IRGQ, KIF22, KTI12, LAMTOR2, LRPPRC, MAN1A2, MCCC2, METTL17, MRPL11, MRPL21, MRPL22, MRPL27, MRPL3, MRPL34, MRPL35, MRPL45, MRPL50, MRPS11, MRPS33, MRTO4, MTDH, MYO1G, NAA15, NAA25, NAALADL2, NDUFA11, NDUFA12, NDUFB6, NDUFB7, NDUFB9, NELFE, NOL7, NOP2, NOP56, NSFL1C, NUBP2, OST4, PAAF1, PAGR1, PDCD2, PDHB, PET100, PHF20L1, PIH1D1, PNPO, POFUT2, POMK, PPIA, PPIE, PPIL1, PRDX5, PSMA1, PSMA2, PSMB6, PSMC2, PSMC4, PSMC5, PSMD6, PSMG3, PSTPIP2, PUM1, PURA, PUS7, RAB29, RAB33B, RFESD, RNASEH1, RPGRIP1, RPL10A, RPL14, RPL19, RPL22L1, RPL23, RPL23A, RPL24, RPL26, RPL27A, RPL28, RPL30, RPL31, RPL34, RPL35, RPL5, RPL7, RPL8, RPL9, RPS10, RPS11, RPS14, RPS15A, RPS16, RPS18, RPS24, RPS27A, RPS3, RPS3A, RPS5, RPS6, RPS7, RPS8, SEC24A, SEPHS2, SLC25A5, SLC35E1, SMARCC1, SNF8, SPAG7, SPCS3, SPIC, SSR2, STAM, SYTL1, TERF2IP, TIMM50, TMA16, TMEM126A, TMEM236, TMX1, TOM1L1, TOMM20, TRIM6, TRNT1, TSEN54, TSLIG1, TXN2, TXNL4A, TYW3, UBA2, UBE3A, UBL7, UFC1, VAMP8, VDAC2, VMA12, WDR43, WDR45B, WDR74, XAF1, XPO4, YIF1A, ZNF189, ZNF622, ZPR1

Column: Table_11.xlsx-Sheet1-Unnamed_26
Genes (1084): A1BG, ABCA3, ABCB6, ABCB8, ABCC10, ABCC5, ABHD12, ABTB1, ACAA1, ACAD9, ACADS, ACADVL, ACAN, ACLY, ACOT8, ACOX3, ACP5, ACP6, ACSL6, ACSS1, ACTB, ACTG1, ACTR1A, ADAMTS14, ADAMTS15, ADAP2, ADARB2, ADCK5, ADGRB2, ADGRG5, ADRA1B, AFG3L2, AGAP3, AGRN, AGTRAP, AGXT, AHCY, AHDC1, ALDH16A1, ALDH3A1, ALDH4A1, ALDOA, ALG12, ALKBH4, ALPK3, AMDHD2, AMER3, AMMECR1, ANGPT4, ANGPTL2, ANKRD13A, ANKRD34C, ANKRD61, ANKS1A, ANKZF1, ANO9, ANTKMT, ANXA11, ANXA6, AOC3, AP1G2, AP2M1, AP3D1, APBB1, APBB3, APEH, APLN, APLNR, APOBR, APOE, AQP1, ARAF, ARAP1, ARFIP2, ARGLU1, ARID3A, ARL5C, ARPC1B, ARPC5, ARRB1, ARRB2, ARRDC1, ARSA, ARTN, ASMTL, ATG16L2, ATG9A, ATN1, ATP1A4, ATP2B3, ATP6AP1, ATP6V1G3, AUP1, B3GALT5, B3GAT3, B3GNT3, B3GNT8, B4GALT3, B4GAT1, BAHD1, BAK1, BCKDHA, BCL9L, BICDL2, BLVRB, BSG, BSN, C1QTNF1, C1QTNF6, CA2, CABP7, CALD1, CAMK2D, CAMK2G, CANT1, CAPN5, CARD10, CARD9, CASP9, CBLN4, CC2D1B, CCDC116, CCDC182, CCDC185, CCDC97, CCL21, CCM2, CD151, CD1D, CD82, CDC42BPB, CDC42EP1, CDCP1, CDH15, CDH16, CDH22, CDK10, CDK14, CDRT4, CEL, CES4A, CFAP65, CFD, CGN, CHCHD10, CHD3, CHFR, CHKB, CHMP1A, CHMP6, CHPF, CHRM1, CHRM4, CHST1, CHST15, CHTF18, CIAO1, CIMAP1D, CIRBP, CISD3, CLCN6, CLCN7, CLDN2, CLDN23, CLDN7, CLDN9, CLIC6, CLN3, CLN6, CLN8, CLRN3, CLTB, CLTC, CMBL, CMTM4, CNDP2, CNTNAP1, COL4A2, COL8A2, COMMD7, COPG1, CORO1C, COTL1, CPLX2, CPN2, CPPED1, CPXM2, CRACR2A, CRB3, CRIP2, CRIPTO, CRNN, CRY2, CRYBG2, CSAD, CTBP1, CTDSP1, CTDSP2, CTNS, CTSH, CUL7, CXCR1, CXCR3, CXCR6, CXXC5, CYS1, DAGLB, DALRD3, DBN1, DBP, DCHS1, DCTN1, DDAH2, DDN, DDOST, DECR2, DEDD2, DELE1, DENND1C, DENND2D, DGAT1, DHDH, DHRS11, DHRSX, DIRAS1, DISP2, DLL4, DLX3, DMAC2, DMP1, DNAJA3, DNHD1, DNLZ, DNMT3A, DNMT3B, DPH7, DSP, DSTYK, DUSP22, DYNC1H1, ECEL1, ECI1, ECSIT, EDA, EDC4, EDEM1, EEF1G, EFCAB8, EFHD2, EFR3B, EFS, EGFL7, EHD1, EHHADH, EI24, ELANE, ELF3, ELFN2, ELMO3, ELOVL1, ELOVL6, EME1, EN2, ENDOD1, ENHO, ENO1, ENOPH1, ENTPD2, ENTREP2, ENTREP3, EPB41L1, EPB41L3, EPHB4, EPPK1, EPS8L1, ERAS, ERBB3, ERICH4, ESRRA, ESRRB, ETS2, EVA1B, EXOC3, EXOC7, FAAH, FABP6, FADS1, FADS3, FAH, FAM110D, FAM167A, FAM180B, FAM181A, FAM20C, FAM234A, FAM3A, FAM78B, FAM91A1, FASN, FBLIM1, FBXO6, FBXW10B, FBXW9, FCGBP, FCRL5, FHIP2B, FHL2, FHL3, FHOD1, FLAD1, FLG, FLNA, FLNB, FLYWCH1, FOXH1, FOXP4, FOXRED1, FOXRED2, FRMPD3, FSCN1, FSHR, FST, FUOM, FUT1, FUT6, FUT9, FUZ, FXYD4, G6PC3, GALK1, GALNS, GALNT11, GALR3, GANAB, GARIN4, GAS2L1, GAS7, GATA3, GBA1, GBA2, GBP6, GCDH, GCGR, GCHFR, GCN1, GCNT2, GCNT4, GDE1, GDF10, GDPD2, GDPD3, GFER, GFUS, GGA1, GGA2, GGACT, GGT5, GGT7, GJC3, GJD2, GLI1, GLI2, GLMP, GLRX5, GLT6D1, GLYCTK, GMPPB, GNA11, GNAI2, GNB1, GNB1L, GPAA1, GPBAR1, GPR107, GPR142, GPR153, GPR162, GPR35, GPR45, GPRIN2, GPS1, GPS2, GPX1, GRAP, GRB7, GRHL1, GRIN3B, GRIP1, GRK5, GRK6, GRTP1, GSN, GSTZ1, GYG2, H6PD, HACL2, HAO1, HCFC1R1, HDGF, HEXA, HEYL, HINT2, HIPK2, HIVEP1, HMGA1, HNF1A, HNF4A, HNRNPLL, HPCAL1, HR, HRAS, HRC, HS1BP3, HSPBP1, HSPG2, HTATIP2, HTR6, HTRA2, HYAL1, HYAL2, HYI, IBA57, ICOSLG, ID1, IDH3G, IGSF9, IKBKE, IKBKG, IL15RA, IL17RA, IL17RC, IL17RE, IL17REL, ILK, INA, INHA, INHBE, INPP5A, INPPL1, INSRR, INTS11, IPO4, IPO9, IQCN, IQSEC3, IRF2BPL, IRF7, ISYNA1, ITGA3, ITGA5, ITIH4, ITIH6, ITPKA, ITPKB, ITPKC, ITPR3, JAG2, JMJD8, JPH4, JRK, JUP, KCNAB3, KCNB1, KCNC4, KCNF1, KCNH4, KCNJ11, KCNJ12, KCNJ4, KCNJ5, KCNK12, KCNK18, KCNK2, KCNK7, KCNQ2, KCNS3, KCNV1, KCP, KCTD15, KDF1, KDM5C, KHDRBS3, KHNYN, KIAA0513, KIAA0930, KIAA1755, KIAA2013, KIF12, KIF21B, KIRREL3, KLF15, KLHDC10, KLHDC7A, KLHDC8A, KLHDC8B, KLHL1, KLHL22, KLHL29, KLK11, KLK9, KMT2D, KNDC1, KPNB1, KPTN, KRT14, KRT18, KSR1, KY, LAD1, LAMC3, LAMTOR1, LARGE1, LARGE2, LARP1, LASP1, LDLRAD2, LFNG, LGALS12, LGR5, LHPP, LIMD1, LIMS2, LINGO4, LMF1, LMF2, LMOD2, LONP1, LOXHD1, LOXL3, LPAR2, LPAR3, LPP, LRFN2, LRP1, LRP3, LRRC1, LRRC24, LRRC47, LRRC55, LRRC75A, LRTM2, LTA, LTB, LTBP2, LTK, LY6E, LY6H, MAB21L3, MACF1, MADCAM1, MAF1, MAMLD1, MAOB, MAP2K2, MAP3K11, MAPK12, MAPK8IP1, MAPK8IP2, MAPKAPK3, MAVS, MBOAT4, MCF2L, MCRIP1, MDC1, MDP1, MEGF6, MEGF8, MESD, METRNL, MFAP4, MFSD12, MGLL, MICU2, MLF2, MLLT1, MLXIPL, MMD2, MMP15, MOB3B, MOB3C, MOGS, MPP1, MPPE1, MPPED1, MPRIP, MPST, MPV17L2, MRGPRF, MRPL10, MRPS34, MSRB1, MTCH1, MTFP1, MTMR4, MTPN, MVD, MVK, MXRA7, MYADM, MYADML2, MYBL2, MYBPC3, MYH7, MYH9, MYL9, MYORG, NAAA, NABP2, NACAD, NADK, NAGA, NAPA, NAPB, NAV1, NDUFA10, NDUFV1, NECTIN2, NECTIN4, NEU1, NEURL1B, NHERF1, NID1, NIPAL4, NMUR1, NOP53, NOXA1, NPAS4, NPC1L1, NPFF, NPLOC4, NPTXR, NR0B2, NRL, NSMF, NT5C1A, NT5C3B, NTSR1, NUCB1, NUDCD3, NUDT8, NXPH3, NYAP1, OPLAH, OPRL1, ORAI1, OSGIN1, OTOF, OTOG, OTOP2, OXER1, OXLD1, P2RX4, P2RX7, P2RY2, P2RY6, P4HB, PABPC1, PABPC4, PACS2, PACSIN3, PADI4, PAFAH2, PAG1, PALD1, PALLD, PANK4, PASD1, PBXIP1, PCDH12, PCNX3, PCYT2, PDCD1, PDE6B, PDF, PDLIM7, PDPN, PDZK1, PELI3, PELP1, PEMT, PERM1, PEX6, PGAM1, PGAP2, PGLS, PGM1, PGP, PGPEP1, PHKG1, PHKG2, PI16, PI4K2A, PIDD1, PIGQ, PIGS, PIGT, PIP4K2A, PIP4K2C, PKDCC, PKN3, PKP3, PLA2G3, PLA2R1, PLBD2, PLCB3, PLCD1, PLCL2, PLCXD2, PLD3, PLEC, PLEKHD1, PLEKHH1, PLEKHH3, PLIN3, PLIN4, PLIN5, PLLP, PLOD2, PLOD3, PLPP5, PLPP6, PLPP7, PLXNB1, PMEPA1, PNMT, PNPLA2, POF1B, POLR3H, POMGNT1, POMT1, PPFIA3, PPOX, PPP1R12C, PPP1R16A, PPP3CA, PPP6R1, PRADC1, PRDM16, PRELID1, PRKCG, PRKCZ, PROM2, PRR15L, PRR32, PRR5, PRR5L, PRR9, PRRC2B, PRSS56, PRSS8, PSAP, PSAPL1, PSD, PSEN2, PSMD13, PTDSS2, PTGDR2, PTGES2, PTGFRN, PTGR1, PTK2, PTK6, PTK7, PTMS, PTPN7, PTPRF, PTPRN2, PUDP, PXDN, PXMP4, PYCR3, PYGO2, R3HDML, RAB1B, RAB3IL1, RABAC1, RAC3, RAD23A, RAD51D, RAD9A, RALGAPA2, RASD1, RASL10A, RASSF7, RBBP8NL, RBCK1, RBP3, RBPJL, RBPMS2, RCE1, RDH8, RECQL4, RETREG2, RFNG, RGCC, RGL2, RGL3, RGS19, RHOT2, RIMKLB, RING1, RIPK1, RIPK4, RMND5B, RNF144A, RNF152, RNF207, RO60, RP1L1, RPL13, RPN1, RPS2, RPS6KA1, RSAD1, RTBDN, RTKN, RTN4RL1, RUSC1, S100A16, S1PR4, SACK1B, SACK1C, SACK1F, SACK1G, SAMD10, SARDH, SARM1, SCLY, SCNN1A, SCP2D1, SCRN2, SCYL1, SDC1, SDHA, SDR42E1, SEC24C, SEMA4A, SERPINA11, SERPINH1, SERTM1, SH2D4A, SH3BGRL, SH3BP1, SH3GL1, SH3PXD2A, SH3PXD2B, SHISAL1, SHPK, SIGLEC1, SIRT5, SKIC2, SLC10A3, SLC16A13, SLC22A13, SLC22A14, SLC22A17, SLC22A6, SLC25A11, SLC25A34, SLC25A37, SLC25A43, SLC25A47, SLC26A11, SLC28A3, SLC29A2, SLC2A4RG, SLC2A8, SLC30A2, SLC35A4, SLC35B2, SLC35E4, SLC35G6, SLC35H1, SLC38A2, SLC39A11, SLC39A8, SLC41A3, SLC43A1, SLC44A2, SLC66A3, SLC68A1, SLC6A17, SLC6A9, SLC7A7, SLC9A3, SLCO4C1, SMARCA4, SMIM1, SMIM3, SMPD2, SMTN, SND1, SNED1, SNPH, SNX17, SNX27, SNX33, SNX8, SPAG8, SPATA20, SPATC1, SPATS2L, SPHK2, SPINT1, SPN, SPPL2C, SPSB4, SREBF2, SRF, SRM, SRMS, SSBP3, SSH3, SSTR2, SSTR3, ST14, ST3GAL5, ST6GAL2, ST6GALNAC2, STARD10, STARD8, STKLD1, STRA6, STXBP2, SULF1, SUMF1, SUSD5, SYNPO, SYPL2, SYS1, SYT12, SYT13, TACR1, TAGLN2, TASOR2, TBATA, TBC1D10B, TBC1D12, TBC1D17, TBC1D20, TBXA2R, TCF23, TCF25, TCF7L1, TCHHL1, TEC, TEN1, TEPSIN, TESMIN, TEX2, TFPI, TFPI2, THSD4, THTPA, TIGD3, TIRAP, TKFC, TLCD3B, TLE3, TMBIM1, TMED3, TMEM102, TMEM115, TMEM123, TMEM125, TMEM127, TMEM129, TMEM130, TMEM132A, TMEM132C, TMEM132E, TMEM141, TMEM165, TMEM175, TMEM200A, TMEM200B, TMEM214, TMEM259, TMEM38A, TMEM54, TMEM63C, TMEM86A, TMEM88, TMEM89, TMEM9, TMPRSS2, TNF, TNFSF18, TNFSF4, TNIP1, TNK1, TNS1, TNS3, TOM1, TOMM40, TOMM40L, TP53, TP53I11, TPD52, TPI1, TPM4, TPPP, TPRN, TRAPPC12, TRAPPC5, TRIM10, TRIM21, TRIM29, TRIM7, TRIM71, TRMT9B, TRPM2, TRPV4, TSHZ1, TSPAN15, TSPAN4, TSR3, TSSC4, TST, TTBK1, TTC34, TTC38, TTC7A, TTLL12, TTLL8, TUBB, TUBB4A, TUBB6, TUBGCP6, TXNDC2, TYSND1, UAP1L1, UBAC1, UBE2M, UBE2Z, UBL4A, UBQLNL, UCP3, UFD1, UFSP1, UNC45A, UNC5A, USF2, USP22, VARS1, VASP, VAT1, VPS18, VPS51, VWA5B1, VWCE, WBP2, WDFY2, WDR1, WDR38, WDR6, WDR7, WNK4, WNT8A, WNT9A, XBP1, XG, XIRP1, XYLT2, YDJC, YIPF2, ZBTB4, ZBTB7B, ZBTB7C, ZDHHC7, ZDHHC9, ZFP41, ZFYVE21, ZGPAT, ZMIZ2, ZNF146, ZNF205, ZNF358, ZNF496, ZNF500, ZNF512B, ZNF672, ZNF839, ZNRF3
